Paper: PMC10216113
Gene lists read by software from the paper's tables and supplementary files (Rummagene). Names were converted to human gene symbols, whatever the organism studied; row order is not kept.

Column: biomolecules-13-00848.nxml--Protein
Caption: identified the biological processes related to the proteins that are regulated by the isomerases (**Table 2**)  Biological ProcessesP4HBPDIA3PDIA6NOX1NOX2
Genes (5): CYBB, NOX1, P4HB, PDIA3, PDIA6
